Paper: PMC8522149
Source: Rummagene, which extracts columns of genes from supplementary tables. Genes are given as human symbols even where the study used another organism, and not in the table's order.

Column: 13018_2021_Article_2720.nxml--Primer
Caption: GAPDH was used as the internal control. PCR primer sequences are shown in Table **1**  Primers sequence for PCR analysisPerilipinSlc27a6RXRACD36FABP3OLR1PPARγC/EBPαFABP4GAPDH
Genes (6): CD36, FABP3, GAPDH, OLR1, RXRA, FABP4
